Paper: PMC5617973
Source: Rummagene, which extracts columns of genes from supplementary tables. Genes are given as human symbols even where the study used another organism, and not in the table's order.

Column: cells-06-00027.nxml--Mammalian_Homologs
Caption: of autophagy, were first identified in yeast, but are mostly conserved in other eukaryotes (**Table 1**)  Autophagy genes in C. elegans, and homologsATG2ATG3ATG4ATG5ATG7ATG9ATG10ATG16ATG18VPS30/ATG6ATG13VPS34ATG14ATG8ATG12ATG1
Genes (21): ATG10, ATG101, ATG12, ATG13, ATG14, ATG16L1, ATG16L2, ATG3, ATG5, ATG7, BECN1, EI24, EPG5, GABARAP, MAP1LC3A, PIK3C3, RB1CC1, RORC, ULK1, VPS39, VPS4A

Column: cells-06-00027.nxml--Yeast_Genes
Genes (10): ATG10, ATG12, ATG13, ATG14, ATG3, ATG5, ATG7, PIK3C3, ULK1, WIPI1
